Paper: PMC11218688
Source: Rummagene, which extracts columns of genes from supplementary tables. Genes are given as human symbols even where the study used another organism, and not in the table's order.

Column: cvae067_supplementary_data.pdf-9-Unnamed_0; cvae067_supplementary_data.pdf-10-High_risk_cluster; cvae067_supplementary_data.pdf-11-High-intermediate_risk_cluster; cvae067_supplementary_data.pdf-12-Low-intermediate_risk_cluster; cvae067_supplementary_data.pdf-13-Low_risk_cluster
Genes (10): ANGPT2 BMP10 CRP ESM1 FABP3 FGF23 GDF15 IGFBP7 IL6 MUC16

Column: cvae067_supplementary_data.pdf-17-Low_risk_cluster
Genes (9): ANGPT2 BMP10 CRP ESM1 FABP3 FGF23 GDF15 IGFBP7 IL6

Column: cvae067_supplementary_data.pdf-19-Unnamed_1
Genes (9): ANGPT2 BMP10 CRP ESM1 FABP3 FGF23 IGFBP7 IL6 MUC16
